Paper: PMC13252614
Gene lists read by software from the paper's tables and supplementary files (Rummagene). Names were converted to human gene symbols, whatever the organism studied; row order is not kept.

Column: ADVS-13-e05410-s002.xlsx-Supplementary_Table_10-Supplementary_Table_10_Differential_gene_expression_analysis_between_the_mature-_and_progenitor-APA_cells
Genes (1953): PRPF8 PREP PGAP6 DDX55 SUMO3 RRAS YWHAH TUBA4A UBE4A SPRY1 NT5DC2 GTPBP1 CNN3 VPS53 SYNE1 HUWE1 ZBTB4 ATXN3 SNX5 SEC63 SF3A1 RAB22A ID2 INTS9 SELENOF PEX7 DROSHA JMJD8 KLHL29 RGS2 TRIP11 SENP3 SREBF2 YARS1 PLEK2 MOSPD3 EPM2AIP1 INTS13 CUL9 GLYCTK COL4A4 MIA3 DXO CYFIP1 EID2 SH3PXD2A BLOC1S5 SLC39A13 DMD PPWD1 ARAF NEMF GOPC PPAN IDUA CRTC3 RBM14 MAP4 PPDPF SRSF8 SIN3B PLEKHH1 NSD1 IER2 BAP1 GRINA MECP2 NEK7 CEP350 MSN MTCH2 PLEKHA5 TRIM16 CYP27A1 IL10RB LYRM1 TAGLN HS2ST1 KLHL21 PRPF31 KMT2B NDUFAF8 ZFYVE1 ADGRV1 RNF139 COQ6 TGFBR1 IGIP MST1 EMP3 MCL1 HAUS4 SETD5 URGCP LANCL1 LIPA OSBPL1A RCN1 GIPC2 AGPS DDX56 SOCS2 HLA-F KCTD14 VMA22 NHP2 PLEKHM2 HDAC5 FASN CHD2 ZNF641 ATRNL1 TCEA2 PBXIP1 ELP5 BTBD9 NCAPH2 PRMT7 HLA-E SPATS2L CASC3 POLG CASP8AP2 ASXL2 TTC28 ITGA2 MED28 BDP1 HYAL2 ANKRD42 XPO4 NCOA5 IFNGR2 STX10 TGIF1 SNRPF SPCS1 TRIM66 RHBDD1 DNPEP PRNP PRRC2A FMR1 NSD3 SMARCC2 ISY1 PLSCR1 SMARCC1 SERINC1 TMEM33 ANTXR1 ARHGEF10 MTHFS SLC4A1AP DLK1 ACAD8 RNF31 VASP TBC1D8B ARHGAP10 HMGN5 ATP6AP1 MIGA1 SLC19A2 FBN1 EXOC6 CSAD CAND1 GSTA3 MAVS BMPR2 ZNF347 CIZ1 NFKBIA ACTR10 ULK2 SLC75A1 STAM2 STAMBP SAMD8 XRCC1 TRUB2 NDUFC2 METTL3 ELP3 TMEM127 ZNF146 N4BP1 ARID1B COA1 SF3A3 SUGP2 HTRA1 RHOB NAP1L5 DMTN RHBDD3 BABAM2 ZFHX3 ZBTB16 HINT3 ID3 MBNL3 DTD2 ZBTB47 NEK4 FIBP COMMD9 STK25 VPS13B SPAG16 IDS SMAP2 IKBKB KLHL12 SUSD6 MAPK3 MPPE1 AHCYL2 ANP32A AZIN1 PPP5C PSKH1 FGFR1OP2 TPP1 SHARPIN RALGDS AAK1 TRMU DMAC2 FDPS DKC1 RAD17 TSPAN7 KAT6A RRN3 ACYP1 ECD PIK3C3 IFRD1 TRIM44 GTPBP6 ASS1 RBM47 PHF1 GALNT10 CERT1 ARHGEF3 BMP1 ACAA2 EMG1 PTPRB AS3MT NBN ZNF358 CYP11A1 PPARA NUP43 TIMM44 CHD9 DDX41 UBR2 TMEM181 MVD RIC8A CLK2 COL3A1 PPP1R9B NECAB3 RCBTB1 BAG3 STK35 URB1 MIB2 PAN2 ARMC8 SMAD5 SC5D PLA2G12A CORO1C HTT ARHGAP21 ARFGAP1 TPM2 RTF1 RAP2C ACACA DNASE1L3 NSMCE3 NEDD4L G0S2 WDR46 THUMPD3 SLC35F6 TALDO1 NCDN ZFP64 PTH1R MCEE IFT46 MTOR FAF1 NSD2 SLC7A1 MCM3 ZFP36L2 USF1 PRMT2 SLC25A16 INO80B GASK1B AXL HARS1 GUF1 TTLL12 CHN1 KDM2A TBC1D3B ZNF827 EPRS1 ATP5PB CNOT10 PPIE YTHDF3 AGGF1 STARD13 UTRN ERCC6 NEU1 IRAK1 AP2A1 XRN1 ZCCHC17 POP5 ARHGEF11 PABIR3 PAF1 RETREG3 PDZD11 CSDC2 JKAMP ELMO2 UGCG ANKDD1A AKAP7 C6orf89 FAM89B POLE4 PPID ILKAP CACNA2D1 ASCC1 UBR4 DENND1A TBC1D5 ATF7 UGGT2 KANSL3 ARMH3 IGFBP2 CEPT1 TNXB DENND4A FOXO1 SERINC5 TMEM97 CLRN1 CDKN1C SCD ZNF664 ATM CNOT3 SCAMP4 INMT IPO9 NDUFA1 DAP DNAJB12 PDP1 PPTC7 ZNF397 LIMA1 FGFRL1 ZDHHC5 ABHD16A YY1 CLTCL1 PDGFC ZNF254 MC2R NOC2L WIPF2 MAP3K5 TPRA1 MCM7 CHCHD5 UNG IPO8 EIF4E ZNF587B LGMN MYL6B RSF1 ANAPC4 MZF1 TATDN1 TMEM129 PPP1R37 CAPN1 CPSF4 THRB SH3D19 DYNC1LI2 GNAI1 ZCCHC14 CTDSP1 DCAF12 WDR77 USP32 UBE2J1 ZNF331 PANK3 POFUT2 ZBTB11 NAGK BICD2 DIXDC1 SCAP POLD4 LDLRAP1 ZNF384 TOR3A RBBP7 HEXD GCDH BMP2K KCTD10 RPP21 CYFIP2 NCK2 PEMT ZNF248 PPM1F ABL1 COX14 NUP42 H4C2 RELCH SNX9 WDR73 FCER1G TTC23 KAT5 ATRX DNAAF9 MYO7A MUS81 PCP4 GOLGA1 CBLB COQ5 PEX13 CHPT1 ENGASE EPCAM FARP2 CDK10 ECI1 GIT2 GCAT CHM SEPTIN9 DNASE1L1 TMEM160 USP48 MARF1 VPS35L ANGEL1 STAT1 RNPC3 RBM39 FRS2 CCAR2 IREB2 ATP13A1 ZBTB44 SYTL2 CYBC1 UNC5C TIMP3 CDC42BPB HMGCR DMXL1 ID1 AGAP9 LTBR CHD6 PID1 RCN2 BTAF1 RNF115 CRIM1 CBX4 PRKD3 ZC3H4 NCKAP5L TUT4 SLC16A2 KCMF1 TJAP1 RGS3 SPATA13 TOR1AIP1 RAB38 TM9SF4 MCM3AP IWS1 TCF7L2 SENP5 HHEX PDSS2 ASAP3 PLEKHJ1 CSNK2A2 LDAF1 SLC9D1 RILP TMEM185A NPLOC4 TMEM200A FUT1 TM7SF2 ZC3H7B CSNK1G2 TNRC6B RBPMS TSPAN17 HECA LPCAT3 FAM107B PTGR2 ACOX1 WDTC1 ANO8 RWDD2B NCAM2 ATG2B TYW3 MTFR1 LY6E CDKN1A GJA1 MYO1D UCKL1 KARS1 RCC1L IGF1R POLR3D ARHGAP17 HERC4 PKD1 CLUH TMEM63A USP40 ERLIN2 HSCB ZDHHC17 IP6K1 PHYKPL NAT9 DPP9 PRDM2 RAB34 PPP4R3A CAVIN1 BRD1 CHMP4A SPATC1L SGK1 ABCE1 DENND6A KIF13A CD14 MADD STK40 GK5 ZBED1 SPECC1L AFDN PLOD2 MTA1 DNAJB11 SH3YL1 STK33 RAB11FIP3 SHH NFIX RASSF3 UNC13B SYNM PHKA2 RALGAPA1 ETHE1 VPS35 OTUD5 DPP7 WDR37 NUP188 SRSF10 SDHB TOMM20 RHBDD2 SGCE ZNF43 RNF43 DDAH1 METTL23 TRIB2 G6PD METRN HIPK1 MTMR6 HTATSF1 RHOBTB1 NSMCE4A FOXK1 DDIT4 ACADS COASY TBK1 MYH10 CYCS TUSC2 DNAJC6 MTF2 AKAP10 TFDP1 CES2 ARRB2 KMT2A PHC2 CSF1 PSEN1 MSH2 SMTN ZBTB10 CCDC85C MIDN FBXO38 FECH ZNF219 PPP1R14A NR2F2 QPCT FAM91A1 SLCO2B1 COG2 ITPK1 BIVM GGNBP2 ERCC3 CENPB LTV1 CYP17A1 INSIG1 GPC4 PIK3R1 CENPC OTUD7B MBD1 GAB1 CMIP OXLD1 SLC10A3 MTCL2 HPF1 HS6ST3 ATP11B MYLK CLEC16A PPIC AADAC FN1 RNF41 PLRG1 COMMD10 CAPN7 FAN1 COLGALT1 COMMD4 CREB3 ZBTB21 NIT2 UTP6 PCGF2 TRIB1 TGFBRAP1 LEF1 ADIPOR2 CLASRP UBE2G1 PALLD ZC3H13 ACTL6A AFTPH TCEAL1 TRIP6 SYNE2 USP36 NMRAL1 KDSR LASP1 FBXO25 HDHD3 PPP1R13B GRIA3 PREX1 STX4 SLC30A9 THOC2 ZNF638 BMS1 ST13 TFRC FOS UCHL5 MAPK10 ARRDC1 TMF1 ADNP2 SLC46A3 GZF1 AZI2 CDK12 CASKIN2 MRAP ARHGEF40 TDP2 RAP1A SMU1 DYRK1B B4GAT1 NKAIN1 JUNB CYREN CYTH2 IFI35 LGALS3 TNKS CMSS1 PRKAR2B SLC8B1 EEA1 SOS1 DBT NSMCE2 USP5 PPP6R1 POLR1E PEX3 DIMT1 PXN NR5A1 TTC7A EHD2 CNNM2 MAP7D1 INHA BIN1 SPRYD4 NSMAF FLOT2 PPHLN1 ACVR2B KRT10 GTF3C3 PPP1R12A PDZRN3 TMEM164 ACSF3 SOBP NRSN2 DNAJB9 MIEF1 TAB1 UBE2A STOM FBLN1 LSM2 HSF1 PLCG1 SPRY4 ODC1 ULK3 TAF4 XPO7 BCL7B RSPRY1 LCP1 VSIG4 VAT1 CLEC3B GIPC1 GPR137 MRC1 CASP4 CCM2 TUBG2 STAM TMEM94 LONRF2 NFKB2 EIF2AK2 LGR4 CANT1 HACD2 SFT2D2 ZFYVE16 SRSF9 BAZ2A SETX SP1 CHRNB1 HDAC7 FASTKD4 FTSJ3 VTI1B PITHD1 YPEL5 BKGD PMF1 ERF C11orf96 SACM1L MAP3K2 NANOS1 CCNT2 PDPK1 R3HCC1 H2AC21 ELMOD3 ACSL3 FOXO3 NUSAP1 PRKCA DENND4B TIMM21 MLLT1 TSPAN18 NOL3 ZNRF3 ETFDH AP3S2 CYB5A AIF1 AAMDC PTGFRN MAPK4 NICOL1 TFIP11 FNDC10 EP300 SELENOO MVK SLC71A2 GALC DGAT1 USP24 MAN2A2 FLNB MAP1B TCAF1 ZMIZ1 IMMP2L CRYAB KANSL1 LSM14B BGN PPP1R15B NAB1 ALDH1B1 ATG101 ELF2 REPIN1 CPSF3 OSTF1 ELK1 TNFAIP1 PYROXD1 TXNRD1 PHF11 NR4A3 CTDNEP1 CINP GRIPAP1 CDIP1 ZNF639 DNTTIP2 EEF1A2 NACC1 ARHGEF6 RNPEPL1 WDR74 DENND4C COG8 SERP1 CCDC6 SNX10 PSD3 DNM1L ARID4B ZMAT1 MAPK8IP3 ADPGK SOCS6 HPRT1 ABCB1 SIGMAR1 RRAS2 KCTD2 ZBTB7A SLFN5 SSRP1 TEN1 MCMBP ZNF431 URI1 PFKFB2 TRAPPC9 WSB2 ADSS2 ARID4A DMWD UROS CSGALNACT1 GSTZ1 ZNF783 RAB43 RGP1 WHRN PLD1 CCDC159 TRIM25 KMT2D CLN6 ZFAND5 COQ7 MEGF9 ABCC3 ZBTB35 GSK3A DHRS7 SRGN NR4A1 BAHD1 MICAL3 U2SURP WDFY1 NUP54 PIM3 UBE3C H4C8 TOM1L1 PPP1R12B SRF TMEM18 MTM1 SLC4A8 ZBTB17 HELQ FBXO42 NDEL1 UBL4A ZC3H18 SQLE PNKP FOXK2 ZC3HAV1 ITPR2 LARS1 VKORC1 ARL5B TRADD PPP1R9A UBE2L6 NDRG2 TRPV2 PFKL NGDN ANKRD36C RALGAPB WDR81 ECSIT VPS11 GIGYF1 NELFCD MYC BLTP1 TBCK ECEL1 TOMM34 ZDHHC2 TERF2 MCRS1 MTPAP ATXN7 INPP4B ARAP1 JMJD4 UBE3B CAMSAP2 KAT8 VTI1A ACBD6 CRBN PITPNM2 FAM193A CAB39 NOP56 APOC1 HAUS6 ZNF507 ZDHHC4 BRMS1L DUSP1 HLA-DMB CNBP KALRN WWP1 STX3 CEP170 RUFY1 TMOD1 CXCL12 ASB3 APCDD1 TAFA4 NDST2 CDK7 HEPH DR1 SIRT1 POLI POLR1A CRY2 ZDHHC8 FAM3A DPYSL2 ABI1 CD2AP STAT5A PTPRE PLAGL1 PSPH HLA-DMA HMOX2 NDST1 SYMPK NAE1 ERAL1 BCL6 DRG2 CUL7 SIL1 COMMD5 KIAA1958 CCDC186 BAMBI MERTK MAP7 HYCC2 ENTPD4 FASTKD2 RNF150 UFD1 TCTN3 SZT2 SCO1 DKK3 AGAP3 SMC3 ANTKMT APOOL EXTL3 NUDCD2 BACC1 EMID1 MGAT2 MINDY3 CCDC88A CDC34 DNAJC25 KLF6 CCN3 EMC2 PPIP5K2 MLXIP NDRG3 SART1 ALDH3B1 WDR45B CUTA KANK2 LRRC75A HMGXB3 SF3B3 MAN2C1 INPP5A BCS1L CTNND1 ZC3H12A ZNF444 KCNQ1 CDC42SE2 KCTD12 LNPEP UHRF2 BCL9L INPP4A COPS7A MYO1C IL6R PWWP3A CTSF HS6ST1 DNAJC17 PSMD5 NHSL3 IGFBP7 S100A6 ZC3H12C SLC2A4RG FASTKD5 SERPINF1 CLOCK EVI5 RABEP2 EEF1D GBP2 IGSF8 TRIP10 TTC39C ANKRD40 PAQR5 SBNO2 MGAT4B TSPAN31 LRBA NR2C2 ATP8B1 ABHD8 SNAP47 MEIS1 AGTR1 LEMD2 MARK2 ITPA S100A10 TXNDC11 ABCA5 FXYD6 LSM10 GATAD2B SYTL5 ZDHHC16 ACAD10 LONRF1 TRIM26 NFIA ADGRF5 ATP11A PPIL2 ACSL4 ABCB7 INTS8 HPS4 CCL14 PDE2A CIITA USB1 ACOT13 RETREG2 ABCB8 ARHGDIB TIMCC SARM1 PLPPR2 EBPL MAGED2 CDK5RAP2 RAB31 CLIC4 TIPRL FSTL3 MOB1B NUBP1 SNAP29 FHOD3 HLA-DRB5 TMOD3 TTC19 PLPBP PXK FAM234A KCNMB4 CD68 NRP2 CYB561A3 GPATCH8 PCBP2 TSEN34 BAIAP2L1 PALMD WDR43 LRRC42 TCF4 CARD19 ZFP36 KCNJ5 AP3B1 BLOC1S2 MGME1 EML4 C1GALT1C1 TRIM24 UBAP2 RPAIN SYNPO USE1 CNST AXIN2 DEXI TACC2 ZSWIM7 BTG3 GPR107 POM121C TSPAN13 SP100 KLF10 PAWR ENOSF1 STAB1 BROX C9orf78 TNKS2 ANXA1 PLEKHO1 GLCE NOP58 ELF1 USP13 NUPR1 POLR3H GPNMB KIAA0930 EMC1 KLHDC3 PLEKHM3 PRPS1 PGRMC1 PHLDB2 AQP11 S100A11 OSER1 PACS1 PSD4 PYGB AMY2B VPS26C ANKIB1 TZMP1 NSF C19orf12 PIEZO1 MON1B GEM EDC4 ATP1A1 B4GALT7 MOSPD1 PER1 GNPAT FDX2 VAPB STAT5B PDGFRA H1-0 PLAA MSL2 GOT2 ABCC1 SNTB1 LETM1 RNF216 CAMK2D SLC16A10 PGGT1B DEAF1 MFAP1 FAM114A1 SLC30A5 CAPRIN2 TBCD TGFBR2 TBCB FAM53B VPS37B POGZ NEFH CREB3L1 TLE2 NHLRC2 CYP11B2 NUDT5 GRB2 PPP3CA CPSF2 LAS1L SIPA1L1 UBAC2 HLA-DRB1 COPS2 INVS CNP SAMD1 RNF20 NRTN LHFPL2 CYTH1 CTSZ NFATC4 ZYX SCFD1 WDR75 XPO6 HSPA5 RAB1B UBN1 DCAF10 DMTF1 SFMBT2 TFB1M KLHDC10 NIPSNAP2 UTP4 GTF3C2 PGM2 TELO2 KLHL22 YTHDC2 CUEDC1 SSNA1 JAZF1 PRPF39 PLCD3 CNOT6L TNIP1 SERPINE1 CITED2 TFCP2 IER3 AQR ARRDC3 CCDC106 FER ENPP2 SEMA4D VRK3 REEP6 OSMR VPS39 SKI SGMS1 IFI6 EMILIN1 UBN2 TGFBI AP1M1 ASTN1 PDK1 TXNDC15 TKFC ZNF106 CYBA DDX54 ACAP3 ZNF75D KIAA1671 C3 TRIOBP ERV3-1 SLC71A1 DVL2 SNX4 COL15A1 MAPKAPK5 RHOT2 CYP51A1 MMS19 INO80D NIBAN1 FMNL2 INTS6 MBIP NUDT2 MAMDC2 PORCN ACLY PSPC1 SLITRK4 PSME2 CD163 PI4KB ACO1 ASCC2 TRAK1 CLPB MGAT1 DAG1 SPG11 ANGPTL1 SOX13 BTBD2 TMLHE ANKRD13C CAPN5 PLIN2 CTNNBIP1 ARHGAP12 MTSS2 TMEM168 CERK CYP11B1 TFPI2 TMEM14A YIF1A AHNAK DHX38 SPOCK1 UBP1 JDP2 MAN1A2 KLHDC8A NFIL3 RITA1 BTN3A3 HIF1AN NETO2 DCP1B RCHY1 H6PD GTF2H1 ARHGAP32 KBTBD2 KRR1 COQ8B TASOR2 ROBO1 NUP98 SLC25A17 GOLGA7 STT3B PNO1 ERGIC1 DDR2 SAMD4B PRPS2 PPP1R15A ST6GALNAC6 MICA LRRC47 COX7A2L TP53I3 BHLHE40 MACROD1 CARHSP1 MKNK1 ATL3 MTR F11R UNC50 CHSY1 RPIA LTBP4 SQOR NFKB1 BCCIP ANO6 COTL1 CDC42BPA LRRFIP2 THOC5 TTC14 AEBP1 SHPRH CDC42EP1 MTHFD1 KDM4B PAPSS2 RANBP10 NF2 PEX6 SLC1A3 DDX49 SUPT7L ACTR3 FAM222A ARHGEF28 STIM1 MTA2 TMEM115 CCNI TMEM11 PSMD14 PWP1 PLEKHO2 RBM15B FZR1 ITSN1 SLC25A30 ALAD CHMP1A MON2 SLC16A9 MSL1 ARF5 RAPGEF1 RGCC VIRMA CTR9 SUN2 STAG1 JMY CDH2 INTS14 NR4A2 TBCE EPG5 PON1 MAP3K15 GART ZNF224 MFSD6 JUN RIN3 GPC1 STN1 CARD8 STRIP1 IL17RC PCNT H3C10 ABI2 MAP2K3 LMBR1L RC3H1 MLH3 ACAD9 UBC DDX21 EIF4EBP2 FCGR2A PRPF38A OTUD4 NBAS SKIC2 CTH RUSF1 RUVBL1 MEPCE PTPN23 RREB1 EHD1 FOCAD TOB1 OSTM1 RAD51C PSMD9 TGFBR3 TSC22D4 SLC40A1 WDR18 CYYR1 RAVER1 TRMT2A MFSD12 FBXL4 LMOD1 WIPF1 DHX9 PPCDC FBRSL1 FHIP2A EML2 UBL5 HSPB1 RIC3 CNOT8 YLPM1 TK2 CHTF8 NUBP2 NPHP3 TMEM52 SSH2 GMPR TMBIM4 FAM117B PPP1CC RMND1 TTC8 PHKB ALAS1 KIAA1217 RGN GPATCH2L AGPAT3 AGBL5 CCDC127 TRAF7 PREB EPHB4 ING4 KDM6B AKAP8 FOSB HDAC1 PPP2R3C ZMYND11 KSR1 EFTUD2 SRRT PPP2R1B SYBU DYNLL1 DUSP4 CEP250 RNF213 WWP2 LPCAT1 TINF2 SGPP1 PLCB3 GTF2A1 NSMCE1 CCDC124 KCNK2 D2HGDH VEGFB EOLA1 ATPAF2 RBL2 DIAPH2 INF2 SLC1A4 OSGEP MED23 AMBRA1 PURB KLF7 WDSUB1 GTF3C5 UBXN1 SERINC2 ALDH1L1 BTG2 TBC1D23 EXOSC10 VWA5B2 PHF19 AMDHD2 PLPP3 SEC22C MKNK2 IFFO1 TNS2 BSCL2 SBF2 EEF2K CYBB ACYP2 CCDC85B MAU2 ATF3 NCOA3 WFS1 PPP6R2 ZHX2 CHERP PSMB8 NPM2 NFATC3 KAT6B TBC1D17 IFITM10 PDGFD SH2B1 NRAS TRIM56 NAA25 SEMA4B VWA8 SULT1A1 PARP8 NADSYN1 PLEKHA2 KDR RNF144A C7 SPECC1 GBA1 TNFRSF1A LCOR CHGB EIF2B3 SLC41A1 CCDC8 WASHC2C MFN2 SLC35H1 TMEM126A ABCF1 UBE2Q2 ARNT RPRD1B HERC1 AP2A2 ZHX3 MREG APPBP2 SMARCA4 GDAP2 YAP1 HSD17B8 S100A13 PARP3 VCF2 HNRNPF EIF2B5 GRK2 ZFYVE27 ABCA1 BRD3 MED8 EPC2 PTAR1 CEBPD SPNS1 AVL9 HMG20B PAM16 LCORL NAMPT ANKS1B SNX19 PSMC3 ARHGEF10L AGO2 LPP AOX1 PINK1 RAF1 EGR1 SUMF1 OSBPL9 FBN2 LZTR1 EPB41L2 PIAS2 ME3 KDM3B MPND ZNF544 MAP3K11 SLC29A1 VAMP5 HCFC1 FIBCD1 CTSO PAN3 DNAJC5 EPOR MICAL2 SMAD4 ILRUN FBRS TESC TAX1BP3 VBP1 ABR SRP72 WLS IFT74 ARB2A SGTA NHERF2 PDK2 PRR12 POLR3E SEC24A DHRS3 P4HA1 VPS41 ATG14 DVL1 LRRN3 MGAT5 ARHGEF1 ITGA1 RBM33 PAQR7 FBXL3 NMD3 FOSL2 TAF1 ZNF428 GRB10 MPHOSPH10 PAXBP1 GRAMD1A ATP1B1 ANKRD54 PRKN SELENOW FAM193B SEC61A1 VEPH1 ZNF761 PARP4 COX19 SENP2 TP53INP2 ZFYVE21 NCOR2 METTL17 VARS1 KREMEN1 ACBD3 NCOA6 SLC39A9 DOCK8 ADGRL2 STAT6 FBXO8 MSMO1 SMS POGLUT1 SEPTIN7 B4GALT1 SMARCAD1 RNF185 DPY19L1 DENND2B APRT LRCH4 RNF126 ITGA5 SMIM29 ACAD11 PDE8A UPRT ST6GAL1 PLXND1 IFT27 FBXO11 ZER1 XPC LRP11 PHRF1 RXRA ADAMTS1 PML CENATAC ERMP1 FBP1 RAB35 NPRL3 COMMD7 C11orf71 MBTD1 FAM20B RASD1 ZCCHC24 ZMYM6 RGS5 LYVE1 DNAJC11 CETN2 SMCO4 MLST8 RIN2 MAZ TOM1L2 POMP GTF2F1 UBR1 NDFIP1 MCAM FGFR2 DEDD PCNA ZNF141 SGSM3 ATMIN HECTD3 SEPHS2 AP1G1 S100PBP ASCC3 SPON2 TMEM220 ZHX1 PARP10 RASA2 IARS2 HCLS1 ZNF608 SAMHD1 PIGH PNKD MCAT PSME3 FHIP2B UGDH ACSL1 TM4SF1 CLN8 FN3KRP VPS25 PHF6 RBM42 CAMTA1 GLIPR2 ZNF644 USP25 RABGAP1 UTP3 ZFP36L1 TNS3 MYL12B SEC24B SLC25A12 AGAP1 GPATCH4 COG4 SLIT2 MGA RAB3GAP2 IFI27 PLA2G4C WARS2 PRPSAP2
